Gene lists read by software from the paper's tables and supplementary files (Rummagene). Names were converted to human gene symbols, whatever the organism studied; row order is not kept.

Genes (8): AP3B2, CALU, FOXP1, RBPMS, SCAMP4, THRB, UBE2L3, ZNF365
Column: srep32894.nxml--Gene
Caption: even passed the commonly used GWAS threshold p-value (i.e. PfastBAT < 5 × 10−8) (**Table 1**)  Novel gene loci identified by fastBAT at P < 5 × 10−8 for height, BMI and schizophreniaTHRBFOXP1UBE2L3RBPMSMIR6780BCALUZNF365AP3B2SCAMP4DTX2P1-UPK3BP1-PMS2P11

Paper: PMC5015118
